Source: Rummagene, which extracts columns of genes from supplementary tables. Genes are given as human symbols even where the study used another organism, and not in the table's order.

Genes (1050): ABCA13, ABCA4, ABCA8, ABCB6, ABCC6, ABCG2, ABHD12, ABHD17A, ABTB2, ACAN, ACRBP, ACTG2, ACTR5, ACVR2B, ADAD2, ADAM29, ADAM32, ADAMTS10, ADAMTS15, ADAMTS19, ADAMTS7, ADAMTSL1, ADAMTSL3, ADAT1, ADCY5, ADGRB1, ADGRG7, ADGRL4, AFG1L, AGAP2, AGL, AHNAK, AHNAK2, AIFM2, AKAP11, AKAP12, AKAP13, AKAP4, AKNAD1, AKR1C2, AKT1S1, ALMS1, ALOX12B, ALOX15, ANGPTL5, ANK2, ANK3, ANKAR, ANKFN1, ANKFY1, ANKRD40, ANKRD49, ANLN, ANO2, ANTXRL, AOAH, AOC1, AP1G2, AP1M2, AP2A2, APBA2, APBB1, APC, APC2, APOB, AR, ARAP1, ARHGAP23, ARHGDIB, ARHGEF37, ARID5B, ARK2C, ARL3, ARLN, ARMCX4, ARPC1B, ARSI, ASAH1, ATG2A, ATIC, ATP2B1, ATP6V1B1, ATXN2, AZIN2, B3GNT3, BAHCC1, BAIAP2L1, BAP1, BCL9L, BCLAF3, BCORL1, BCR, BEAN1, BLM, BMP6, BOD1L1, BORCS5, BORCS8, BRCA2, BRD4, BRF1, BRINP2, BSN, BSPRY, BTAF1, BTN2A1, BTN3A2, C10orf120, C11orf65, C19orf38, C19orf47, C1RL, C1orf162, C2CD5, C6orf118, C8G, C9orf85, CA5B, CABLES2, CABP2, CADM2, CARD14, CATSPER4, CAVIN2, CC2D2A, CCDC146, CCDC182, CCDC30, CCDC33, CCDC38, CCDC69, CCDC71L, CCDC88A, CCER1, CCL20, CCNY, CCSER1, CCT5, CD1D, CD22, CD276, CD3G, CD93, CDC42BPG, CDCP1, CDKAL1, CEP128, CEP41, CEP97, CFAP157, CFAP251, CFAP74, CFAP91, CFH, CHIT1, CHMP7, CHST11, CHST15, CHST5, CIB4, CKB, CKM, CLCNKA, CLNK, CLPB, CLTCL1, CMPK2, CMSS1, CMYA5, CNPPD1, CNR1, CNTF, CNTNAP1, CNTNAP2, CNTNAP4, COA6, COBLL1, COG3, COG5, COL11A2, COL12A1, COL15A1, COL24A1, COL3A1, COL4A2, COL5A3, COL6A2, COL6A3, COP1, COPB2, COPG1, COPS9, CORO1C, CPA4, CPAP, CPD, CPSF1, CPSF2, CPT1B, CRB2, CREB3L1, CREBBP, CRLF1, CRTAP, CRTC3, CRYBB2, CSF1R, CSMD2, CSMD3, CSRNP3, CTIF, CTTNBP2, CUL4A, CUL9, CXCL17, CXXC4, CYB5A, CYB5B, CYB5R4, CYP2S1, CYP4A11, CYP4A22, DAB2IP, DCAF6, DCC, DCLRE1A, DDOST, DDX53, DENND3, DENND4B, DFFA, DGKE, DHX32, DIPK1B, DISP2, DLAT, DLEC1, DLGAP2, DLX4, DNAAF1, DNAH11, DNAH14, DNAH17, DNAH5, DNAH6, DNAJA1, DNAJC18, DNAJC22, DOCK1, DOCK6, DONSON, DPEP1, DPP7, DRD1, DYNC2I2, DYRK3, E2F3, EDAR, EDN3, EEF1D, EFCAB5, EFCAB9, EFR3B, EFTUD2, EGF, EGLN1, EHD3, EHMT1, EHMT2, ELAPOR1, ELMO3, EME1, EMILIN1, EML4, EML6, ENG, ENTPD3, EPAS1, EPHA1, EPHA10, EPHA2, EPHB3, EPHX3, EPN1, EPX, EPYC, ERICH3, ERICH6B, ERN1, ESPNL, ESYT2, EVC, EVPL, EWSR1, EXO5, EXOC3L1, EXOC3L4, EYS, FAM171A1, FAM20C, FAM43A, FASN, FAT1, FAT4, FBN1, FBN2, FBXO33, FBXO47, FBXW5, FBXW8, FCAMR, FCAR, FCGBP, FDXR, FER1L6, FIBIN, FITM2, FLG, FLNC, FLRT2, FMN2, FMO4, FNDC7, FOLR3, FOXD2, FOXK2, FOXP1, FPGT-TNNI3K, FRAS1, FRAT2, FREM3, FRY, FSCB, FTO, GAA, GABRD, GAGE12F, GAK, GALNT11, GALNT17, GARIN1B, GCA, GCC2, GDF11, GFM2, GINM1, GJD4, GMDS, GNA15, GNAI3, GNB2, GPATCH4, GPR107, GPR152, GPR158, GPR18, GRHL2, GRIN2A, GRIP1, GRSF1, GSE1, GSR, GZMK, H2AC14, HABP4, HAUS6, HCAR2, HDAC5, HEATR6, HECW2, HELB, HIVEP1, HLA-A, HLA-DQB1, HMCN2, HNRNPCL1, HNRNPF, HOXB1, HOXB5, HPDL, HRNR, HS1BP3, HS3ST4, HSD17B8, HTR2B, HTR6, HYAL2, ID1, ID4, IFNL1, IFT140, IGSF22, IGSF8, IGSF9B, IL11RA, IL15RA, IL17RA, IL17RD, IL24, IMPG2, INPPL1, INTS5, IP6K3, IPO4, IPO5, IRAK2, IRAK3, IRS2, ISYNA1, ITGA9, ITGAX, ITGB6, ITIH2, ITPKC, IVNS1ABP, JMJD1C, JMJD7, JMJD7-PLA2G4B, JOSD2, JPH1, KANK2, KANSL1L, KATNA1, KATNAL2, KCNA1, KCNA4, KCNG4, KCNH2, KCNH3, KCNJ18, KCNJ5, KCNK7, KCNQ1, KCTD1, KCTD18, KEAP1, KERA, KIAA1549L, KIAA1755, KIF21A, KIF22, KIF24, KIF4B, KIR2DL1, KISS1, KLHL17, KLHL31, KMT2A, KMT2D, KNL1, KRT17, KRT25, KRT3, KRT72, KRT75, KRT78, KRT84, KRTAP1-1, KRTAP1-3, KRTAP10-2, KRTAP19-7, KSR2, LAMA3, LAMA5, LAMB2, LAMC3, LARP4, LAX1, LGI2, LHFPL6, LILRA6, LIMS2, LIN7B, LPAR2, LPP, LRCH4, LRIG2, LRP10, LRP1B, LRP8, LRRC28, LRRC4C, LRRC7, LRTM3, LSS, LTA, LTB, LTK, LY6E, MAGEL2, MAN1C1, MAN2B1, MAP10, MAP1A, MAP3K14, MAP3K4, MAP4K3, MAPK15, MBD3L1, MBD6, MCM3AP, MCMDC2, MCUR1, MDGA1, MDN1, MECP2, MED23, MEFV, MEIG1, MEPE, MESP2, METTL26, METTL5, MGAM, MICAL2, MICB, MKI67, MKRN2, MKS1, MLIP, MLLT10, MMP15, MMRN1, MNX1, MON1B, MPI, MROH6, MROH9, MRPL32, MRPL41, MRPS30, MSH5, MTARC2, MTCL3, MTNAP1, MUC12, MUC16, MUC19, MUC3A, MUC4, MUC5AC, MUC6, MUC7, MUTYH, MYADM, MYB, MYH11, MYH13, MYH2, MYO15A, MYO18A, MZF1, NAB1, NACA, NACC1, NADK, NANOS1, NASP, NCAN, NCF4, NCKAP5L, NDUFAF7, NDUFS4, NEB, NECAB3, NETO1, NF1, NFATC3, NFKB2, NHSL1, NINL, NKX2-8, NLE1, NLGN2, NLRC5, NOS2, NPHS1, NPSR1, NR0B2, NR2E3, NR3C2, NRDC, NRROS, NRXN1, NUTM2F, NWD1, OBI1, OBSL1, OGG1, OLFML2B, OPHN1, OPLAH, OR10G3, OR10H1, OR10V1, OR13C4, OR1I1, OR2L5, OR2T12, OR6K2, OR7A10, OR7D2, OR7G2, OR8B8, OR9A4, OSM, OTOA, OTOG, OTUD7A, OXCT1, PABPC3, PABPN1L, PAIP2, PAK5, PALD1, PALMD, PANK4, PANX3, PAPPA, PARG, PARP10, PATL2, PBOV1, PCCA, PCDH11X, PCDH8, PCDHB7, PCDHGA3, PCM1, PCOLCE, PCSK9, PCYOX1, PDE3B, PDGFC, PDXDC1, PDZD7, PEAR1, PERM1, PEX11A, PEX14, PFN1, PGAP2, PGBDF, PGLYRP3, PHF10, PHKG1, PHLDB1, PHLPP1, PIDD1, PINX1, PITPNM2, PITRM1, PIWIL4, PJA2, PKD1, PKD1L3, PKM, PLA2G15, PLA2G4D, PLB1, PLCG2, PLCH2, PLD1, PLEC, PLEK2, PLEKHA4, PLEKHM2, PLPPR1, PLSCR3, PLXNA1, PLXND1, PNN, POLE, POLN, POLR1F, POP1, POU4F2, PPAN-P2RY11, PPARA, PPFIA1, PPFIA3, PPFIBP1, PPM1F, PPM1H, PPP1R12A, PPP1R26, PPP1R3A, PPP6R1, PRB3, PRDM11, PRDM4, PRG4, PRKAB2, PRKAR2A, PROC, PROKR2, PROM2, PRR36, PRRT3, PRSS2, PRUNE2, PSG11, PSMD9, PTGER3, PTGFRN, PTPN14, PTPRCAP, PTPRZ1, PUS3, PXDN, PZP, R3HDM1, RANBP2, RBM12, RC3H1, RCAN2, RCSD1, RDH10, REG1A, RELN, RFC1, RFPL4A, RFX1, RFX2, RFXAP, RGPD3, RGSL1, RHBDF2, RIN1, RIN3, RIPK4, RIPPLY2, RMDN2, RNASEH2B, RNF149, RNF168, RNF182, RNF43, RNF5, RNF6, ROBO1, ROBO3, ROBO4, ROGDI, ROPN1B, RPL14, RPL38, RPN2, RREB1, RTEL1, RUFY2, RUSC1, RXRA, RYR1, RYR2, RYR3, S1PR5, SALL4, SAMD9L, SAP130, SAXO1, SAXO2, SBF2, SCG2, SCLY, SCN4A, SCNN1D, SCRIB, SCYL2, SDAD1, SDCBP, SDCCAG8, SDSL, SELENBP1, SEPTIN4, SEPTIN7, SERPINA12, SERPIND1, SFT2D1, SFTPB, SGMS1, SGO1, SGTA, SH2B1, SH2D3C, SH3BGRL, SH3GL1, SH3PXD2A, SH3RF3, SH3TC1, SHISA7, SIGLEC12, SIGLEC15, SIPA1L2, SIX4, SLC12A1, SLC12A5, SLC13A2, SLC15A2, SLC19A3, SLC22A12, SLC22A31, SLC24A3, SLC25A22, SLC26A3, SLC26A9, SLC27A3, SLC29A1, SLC2A9, SLC35B2, SLC37A4, SLC38A11, SLC39A11, SLC39A4, SLC51B, SLC5A11, SLC6A1, SLC6A11, SLC6A4, SLCO3A1, SLITRK6, SMARCC1, SMC1B, SMG1, SMG7, SMYD4, SNTG1, SNX1, SOBP, SOCS3, SOX6, SOX9, SP2, SPACA9, SPAG17, SPAG8, SPATA21, SPATA6, SPEG, SPHK1, SPIRE2, SPPL2C, SPRED3, SPTA1, SPTB, SPTBN1, SPTBN2, SPTBN5, SRCAP, SRI, SRM, SRPK1, SSC5D, SSTR5, ST14, ST6GALNAC2, STAB1, STAU1, STK11IP, STK36, STON2, STRADA, STX18, STXBP3, SUCO, SYNC, SYNE1, SYNE3, SYNM, SYNPO2, SYT6, SZT2, TAAR6, TAC1, TACC1, TAGAP, TAPBP, TAS2R13, TATDN2, TBC1D30, TBC1D7, TBCD, TCFL5, TDG, TDRD6, TDRD7, TECPR1, TECRL, TEDC1, TEDC2, TEKT5, TENM3, TENT5B, TESK2, TF, TGM1, TGM7, THSD1, THSD4, TLNRD1, TLR1, TM9SF2, TMBIM6, TMC6, TMCC1, TMEM108, TMEM109, TMEM130, TMEM131L, TMEM132E, TMEM135, TMEM204, TMEM255B, TMEM59L, TMEM65, TMF1, TMUB1, TNFAIP1, TNFRSF10C, TNFRSF17, TNK2, TNR, TNRC18, TNS3, TNXB, TOMM6, TOMM70, TOP3A, TOX4, TP53, TP53BP1, TPRA1, TRABD2B, TRAPPC9, TRERF1, TRIM22, TRIM4, TRIP6, TRMT1, TRPC4, TRPM8, TRUB2, TSEN2, TTC12, TTLL1, TTLL4, TTN, TTYH1, TUBGCP2, TXK, TXNDC16, TYROBP, UAP1, UBE2I, UBE2NL, UBR4, UBXN1, UBXN11, UFL1, UGT1A6, UGT2B10, UGT2B15, ULK1, UMODL1, UNC79, UNC80, UNK, USF3, USH2A, USP14, USP31, USP42, UTRN, VAC14, VASN, VASP, VAT1, VAV3, VCX3B, VIPR1, VIPR2, VPS39, VPS50, VWA3B, VWDE, WDFY1, WDFY4, WDR18, WDR24, WDR49, WDR5B, WDR82, WDR87, WEE2, WFS1, WHRN, XIRP1, XIRP2, XKR9, XRCC3, XYLT1, YIF1A, YIPF4, YLPM1, ZAN, ZBED6, ZBTB33, ZC3H12C, ZC3H13, ZDBF2, ZDHHC11, ZDHHC14, ZDHHC8, ZEB1, ZFAND4, ZFAT, ZFHX3, ZFP62, ZFPM2, ZFYVE1, ZFYVE9, ZMIZ2, ZMYND15, ZNF175, ZNF181, ZNF217, ZNF266, ZNF326, ZNF350, ZNF415, ZNF438, ZNF460, ZNF462, ZNF469, ZNF517, ZNF528, ZNF543, ZNF562, ZNF572, ZNF600, ZNF611, ZNF717, ZNF737, ZNF765, ZNF766, ZNF777, ZNF778, ZNF792, ZNF845, ZP2
Column: 13073_2019_654_MOESM2_ESM.xlsx-SNU479_tsv-gene_name

Genes (1114): A4GALT, ABCA7, ABCB11, ABCB6, ABCC12, ABCC8, ABHD16A, ABHD6, ACADS, ACOT4, ACSL6, ACTL6B, ACTN3, ACTRT3, ACVR2A, ADAD1, ADAMTS10, ADAMTS14, ADAMTS18, ADAMTS3, ADAMTSL5, ADAT3, ADCY1, ADCY5, ADCY7, ADCY9, ADCYAP1, ADNP2, ADORA2B, ADSS1, AFF3, AGAP1, AGAP5, AGBL2, AGMO, AGO2, AHNAK, AHNAK2, AIFM2, AIG1, AIMP1, AK5, AK7, AKAP13, AKAP4, AKAP6, AKNA, AKR1A1, ALAS1, ALDH3B2, ALG12, ALK, ALMS1, ALOX5, ALOXE3, ALPK3, AMOTL2, ANK2, ANKH, ANKLE1, ANKRD28, ANKRD35, ANKRD55, ANXA7, ANXA8L1, AP1M1, AP2A2, APC, APOB, APOBR, APPL2, AQP8, AQR, ARAP3, ARFGEF3, ARHGDIA, ARHGEF1, ARHGEF10L, ARHGEF28, ARHGEF37, ARHGEF5, ARL6IP4, ARSF, ARSJ, ASGR1, ASNSD1, ASPHD2, ASTL, ASTN2, ASXL1, ATAD2, ATAD3B, ATAD5, ATF2, ATF7IP, ATG16L2, ATG4D, ATOSB, ATP13A1, ATP13A4, ATP2A2, ATP2B4, ATP6V1B1, ATP7B, B3GALT1, B4GALNT4, BAIAP2L2, BBS10, BBS2, BBS9, BBX, BCAS4, BCL6, BDKRB1, BFSP2, BLTP2, BMP6, BNIP5, BORCS6, BTNL8, BTNL9, C10orf71, C10orf90, C14orf39, C16orf46, C1QTNF12, C5orf34, C6orf136, C8B, CACNA1A, CACNA1F, CACNA2D4, CACNG4, CACNG6, CADM3, CALHM3, CALML6, CALU, CAMK2A, CAMSAP3, CAMTA1, CARD11, CASKIN1, CASP12, CAV1, CAV2, CBL, CC2D2A, CCDC121, CCDC13, CCDC14, CCDC150, CCDC171, CCDC181, CCDC74B, CCDC97, CCER1, CCHCR1, CCL4L2, CCR1, CCR10, CCSER1, CCT3, CD46, CD82, CDC42BPB, CDH1, CDH13, CDH4, CDHR4, CDHR5, CDSN, CEMIP2, CENPF, CEP250, CEP295NL, CERS4, CES4A, CFAP100, CFAP157, CFAP44, CFAP74, CFAP91, CFLAR, CGNL1, CGREF1, CHD3, CHD7, CHRM2, CHRNB1, CHST3, CIMAP1D, CIMIP6, CIT, CLCN1, CLDN12, CLDN18, CLEC12B, CLEC14A, CLEC4E, CLNK, CLSTN1, CMYA5, CNPPD1, CNR1, CNTRL, COL2A1, COL3A1, COL8A1, COP1, COQ7, CORO1A, CPAP, CPEB4, CPLANE1, CPNE2, CR1L, CRBN, CREB3L2, CREBBP, CROCC, CRPPA, CRTC1, CSMD2, CSNK1G2, CSPG4, CST11, CTBP2, CTSD, CTTN, CUBN, CUX1, CUZD1, CXorf49, CXorf49B, CYB561D1, CYBA, CYP4A11, CYP4A22, CYYR1, DACT2, DCAF6, DCAF8, DCAF8L1, DDAH2, DDX46, DDX50, DENND2D, DENND4B, DGKI, DHX15, DHX35, DHX37, DHX57, DIDO1, DKK2, DLG2, DLK2, DMBT1, DMPK, DMXL1, DNAAF9, DNAH10, DNAH14, DNAH2, DNAH6, DNAI2, DNAJC14, DNHD1, DOCK2, DOCK4, DOK7, DOT1L, DPP10, DPP7, DPP8, DPPA2, DSCAM, DUS3L, DUS4L, DUSP16, E2F8, ECT2, EFCAB6, EFNB1, EHBP1L1, EIF4B, ELF1, EML3, EML6, ENAM, ENPP5, EP400, EPB41L4B, EPCAM, EPHA10, EPPK1, ERBB3, ERCC6L2, ERCC8, ERICH6, ERMP1, ERO1A, ESRP2, ESYT3, ETAA1, ETFBKMT, EVA1A, EVI5L, EXD3, EXOC3L4, F2RL3, F8, FAAP20, FAM13B, FAM162B, FAM186A, FAM53C, FANCM, FAP, FASN, FAT4, FBN2, FBN3, FBXL8, FBXO30, FBXO45, FBXW7, FCAMR, FCGBP, FCRL1, FCRLA, FGF1, FGF9, FGGY, FKBP15, FLG, FMN2, FOLR3, FOSL2, FOXC1, FOXJ2, FOXL1, FOXN2, FRAS1, FSCN2, FSIP2, FSTL4, FURIN, FZD9, GAA, GABRA6, GABRR2, GALC, GALK1, GARIN3, GAS2L2, GBP3, GGA3, GGN, GGT5, GIN1, GIT2, GJD2, GLB1L3, GLIS2, GLS, GNB1L, GOLGA3, GPAM, GPC1, GPR135, GPR142, GPR156, GPRC5C, GPRIN2, GPRIN3, GPS2, GPX2, GREB1, GRIA2, GRIN2B, GRIP2, GRM8, GSC, GSTA3, GTF3C1, GTF3C2, GUCY1A1, GUCY1A2, GYG2, GZMA, HACL2, HARS2, HAUS6, HDAC3, HEATR1, HECTD1, HECTD3, HECW2, HELB, HELZ, HEPACAM, HEXIM1, HHLA2, HIF1AN, HIP1R, HIVEP3, HLA-A, HLA-C, HLA-DQB1, HLA-E, HLA-F, HM13, HMCES, HMCN2, HMGXB3, HMMR, HNRNPD, HOXA1, HPGD, HRNR, HROB, HSPB7, HTRA1, HUWE1, IFIH1, IFNGR1, IFT122, IFT80, IGFBP6, IGSF10, IGSF22, IGSF5, IGSF8, IL17RC, IL17REL, IL2RB, IL36B, IL4R, IMPA1, INKA1, INPP5E, INTS1, IPO9, IPPK, IQGAP2, IQSEC2, IRX1, IRX6, IST1, ITGAV, ITGB7, ITPRID1, IZUMO3, JAM3, JAZF1, JMJD1C, JPH3, JRK, KCNH7, KCNJ1, KCNJ18, KCTD12, KCTD8, KDM6A, KDR, KIAA0825, KIAA0930, KIAA1549, KIAA1586, KIAA1614, KIAA1755, KIF21A, KIF25, KIF2C, KIF9, KIRREL2, KLHDC2, KLHL1, KLHL14, KLHL17, KLHL29, KLHL32, KMT2A, KMT2D, KNDC1, KPNA2, KRT15, KRT3, KRT5, KRT79, KRT8, KRTAP10-1, KRTAP4-9, KRTAP5-2, KSR2, KYAT3, LAMA5, LAMB4, LBR, LCLAT1, LCN10, LCNL1, LDAH, LEO1, LGALS2, LGR6, LHX8, LIFR, LILRA1, LILRA2, LILRB1, LILRB2, LILRB3, LINS1, LMO1, LMTK2, LPAR1, LPO, LRCOL1, LRIG2, LRP1, LRP2, LRRC15, LRRC3C, LRRC7, LRRC74A, LRRN4, LRRTM2, LRSAM1, LSG1, LSM14A, LTBP2, LTBP4, LY6E, LY6G6F, LY96, MAGEE1, MAMLD1, MAN2A2, MAP1A, MAP1B, MAP3K4, MAP3K5, MAP4K1, MAP4K5, MAPK1, MARCHF10, MARF1, MAST2, MATCAP1, MBL2, MCF2, MCM3AP, MCTP1, MED1, MEFV, MEGF8, MEI1, MESP1, METTL25B, MGAT4C, MIA3, MICALL1, MIDEAS, MIEN1, MINDY4, MIS18BP1, MKI67, MLIP, MMP15, MOB1B, MOCS2, MOGS, MPI, MPP7, MRFAP1, MRO, MROH7, MRPL1, MRPL32, MRPL40, MRPS5, MTSS2, MUC17, MUC22, MUC3A, MUC4, MUC5AC, MUC5B, MUC7, MUCL3, MYH11, MYH2, MYH6, MYH7, MYL12B, MYO18B, MYO19, MYO1F, MYO3A, MYO7B, MYOZ2, MYOZ3, MYT1, MZF1, NAA25, NAB1, NACA, NACC2, NCAM1, NCOA3, NDFIP1, NDUFAF7, NEB, NELL2, NES, NF1, NFATC1, NFKB2, NID1, NINL, NKAIN4, NMT1, NOC4L, NOL7, NOL9, NOTCH3, NPHS1, NPL, NPVF, NR1H2, NR2C1, NR4A2, NRTN, NRXN1, NRXN2, NSMAF, NSUN7, NT5C3A, NUGGC, NUP188, NUP93, NUTM2F, NXPE2, NYNRIN, OAS3, OBI1, OLFM2, OLIG3, OPRK1, OR13C8, OR14A16, OR2G6, OR2T29, OR2T5, OR2Y1, OR4A15, OR4C6, OR4N2, OR51B6, OR51G2, OR51I1, OR52D1, OR52R1, OR5D18, OR5H15, OR6C3, OR6C75, OR6N1, OR8J3, OR8U3, OR9I1, OSBPL3, OSBPL7, OSM, OTOA, OTOG, OTOGL, OTUD1, OTUD7A, P3H1, PABPC3, PACC1, PACRGL, PACS2, PALB2, PALM, PAPLN, PARP15, PATJ, PBX1, PCDH15, PCDHA3, PCDHA6, PCDHA9, PCDHB16, PCDHB9, PCDHGA4, PCF11, PCLO, PCSK5, PDLIM7, PDRG1, PDS5A, PEAR1, PELP1, PEX14, PFKFB3, PGC, PGGHG, PGM3, PI15, PI4KA, PIEZO1, PIEZO2, PIGG, PIGT, PIGZ, PIK3C2A, PIPOX, PIWIL4, PKD1, PKD2, PKHD1L1, PLB1, PLD1, PLEC, PLEKHA4, PLEKHG1, PLEKHG2, PLEKHG3, PLEKHG4, PLEKHM2, PLPP1, PLXNA1, PNMT, PNPLA7, PODXL, POLR1E, PPFIA4, PPFIBP1, PPM1H, PPP1R21, PPP1R3F, PPP2R5B, PPP6R2, PRAME, PRKAG2, PRKCZ, PRMT3, PROX1, PRR12, PRR23C, PRRC2A, PRSS37, PRUNE2, PSAPL1, PSG7, PSMD9, PTAFR, PTHLH, PTPRE, PTPRN, PTPRN2, PTPRQ, PTX4, PYGB, PYHIN1, PZP, RAB1B, RABL2A, RAD51C, RAI14, RANBP9, RARG, RASAL3, RASEF, RASGRF2, RASL10A, RBAK, RCHY1, RCSD1, RECQL5, REEP6, RELN, RESF1, REV3L, RFT1, RFX2, RGR, RGS21, RHD, RHOC, RIC1, RIMS1, RNF152, RNF169, RNF17, RNF213, RNPEP, RPF1, RPH3A, RPS3, RPS6KA2, RTEL1, RXYLT1, RYR1, RYR3, SACK1C, SAMD4A, SAMD9, SAXO2, SBNO2, SCN10A, SCN4B, SCNN1B, SCPEP1, SCYL2, SDK1, SDK2, SEC14L4, SEL1L3, SELENOO, SEMA5A, SEMA6D, SEMG1, SENP5, SENP7, SERHL2, SESN2, SF3B1, SFI1, SFTPA1, SFTPB, SGMS1, SH3BP2, SH3RF3, SH3TC1, SH3TC2, SHCBP1, SIGLEC10, SIK3, SIPA1, SIRPB1, SKI, SKIC2, SLAMF7, SLC12A9, SLC13A3, SLC15A5, SLC16A13, SLC16A14, SLC19A2, SLC1A3, SLC25A33, SLC2A1, SLC2A10, SLC33A2, SLC35F3, SLC36A4, SLC41A1, SLC44A1, SLC45A2, SLC4A1, SLC4A11, SLC4A7, SLC5A12, SLC7A4, SLC9A9, SLC9C1, SLCO1B1, SLFN14, SLFN5, SLX4, SMARCA2, SMARCA4, SMOC1, SNAP91, SNAPC3, SNAPC4, SNX19, SPAG4, SPATA19, SPATA31C1, SPATA31C2, SPATA7, SPATC1, SPEM2, SPINDOC, SPINK5, SPPL2B, SPRY4, SPTA1, SPTB, SPX, SQOR, SRARP, SRD5A2, SREBF2, SRRM5, SSH2, SSPN, SSTR3, ST18, ST6GALNAC6, STK38, STK39, STK4, STMN3, STPG3, STXBP5L, SULF2, SUPT20H, SYDE2, SYNE1, SYNE2, SYNPO2L, SYT13, SYT15, TAAR5, TADA1, TAF1B, TAF6, TANC1, TANK, TAOK1, TAOK2, TAS1R1, TAS1R3, TAX1BP1, TBC1D10A, TBXA2R, TBXAS1, TDO2, TDRD6, TEAD3, TEDC1, TENT4B, TEPSIN, TEX44, TEX55, TG, TGM1, THAP4, THSD7A, THUMPD2, TICAM1, TIGD5, TJP1, TJP2, TLDC2, TLN1, TLR1, TLR10, TM4SF19, TMED2, TMEM106B, TMEM127, TMEM131, TMEM132C, TMEM140, TMEM190, TMEM200A, TMEM214, TMEM233, TMEM245, TMEM250, TMEM255B, TMEM259, TMEM44, TMEM54, TMEM60, TMEM63B, TMTC3, TNFRSF10C, TNFRSF12A, TNFSF9, TNK1, TNK2, TNR, TNRC18, TNRC6C, TOGARAM2, TONSL, TOR3A, TP53, TP53I11, TPRN, TPTE, TRAIP, TRIM38, TRIM62, TRIM7, TRIOBP, TRPV4, TSC1, TSC22D4, TSPOAP1, TSPYL6, TTC16, TTC17, TTC19, TTC21A, TTC22, TTC23L, TTI1, TTLL10, TTN, TUBA1C, TUFT1, TXNRD3, TYW1B, UBA5, UBE4B, UBR4, ULBP1, UNC5A, UNC5C, UNC80, UPB1, USH2A, USHBP1, USP34, USP42, USP53, USP8, UTRN, VANGL2, VENTX, VEZT, VIRMA, VPS13C, VPS13D, VPS16, VPS39, VWA5B1, VWA5B2, WDCP, WDR49, WDR75, WDSUB1, WFS1, WIZ, WNK2, WNT3A, WNT5B, WNT8A, WWP2, XPNPEP2, XPO4, XRN1, XTBD1, XXYLT1, YJEFN3, ZAN, ZBED8L, ZBTB4, ZBTB46, ZBTB49, ZBTB7B, ZCCHC2, ZDBF2, ZDHHC22, ZFPM1, ZFR2, ZGPAT, ZGRF1, ZKSCAN2, ZNF200, ZNF208, ZNF280A, ZNF283, ZNF292, ZNF318, ZNF334, ZNF337, ZNF423, ZNF440, ZNF441, ZNF446, ZNF460, ZNF469, ZNF474, ZNF518B, ZNF521, ZNF543, ZNF546, ZNF559, ZNF573, ZNF578, ZNF579, ZNF592, ZNF597, ZNF600, ZNF605, ZNF618, ZNF655, ZNF700, ZNF728, ZNF782, ZNF805, ZNF83, ZNF830, ZNF835, ZNF846, ZNF880, ZNRF4, ZRANB3, ZSCAN2, ZSCAN20, ZSWIM2, ZSWIM8
Column: 13073_2019_654_MOESM2_ESM.xlsx-SNU977_tsv-gene_name

Genes (1378): AAAS, AAK1, ABCA10, ABCA13, ABCA2, ABCA4, ABCB4, ABCC11, ABCC5, ABCG5, ABHD11, ABL1, ABTB1, ACACA, ACACB, ACAD10, ACCS, ACCSL, ACIN1, ACSBG1, ACSL6, ACSM5, ACSS2, ACTL9, ADA, ADAM8, ADAMTS18, ADAMTS19, ADAMTS20, ADAMTS3, ADAMTS7, ADAMTS9, ADAMTSL4, ADCY1, ADGRE1, ADGRF3, ADGRG3, ADGRG7, ADI1, ADRA1A, AEBP2, AFF1, AFTPH, AGMO, AGRN, AHCTF1, AHDC1, AHNAK, AHNAK2, AIFM2, AJAP1, AK9, AKAP11, AKAP13, AKR1B10, ALDH16A1, ALDH7A1, ALK, ANGPT2, ANK3, ANKAR, ANKH, ANKRD13D, ANKRD30A, ANXA13, AOAH, AOPEP, AP1G2, AP3D1, AP5B1, APIP, APOA1, APOLD1, APPL2, AQP12A, ARAP1, ARFGEF3, ARHGAP17, ARHGAP20, ARHGAP33, ARHGAP44, ARHGDIB, ARHGEF10L, ARHGEF17, ARHGEF19, ARHGEF33, ARID2, ARID3B, ARL6IP4, ARMC3, ARMCX4, ARRB1, ARSI, ART5, ARVCF, ASAP2, ASB15, ASIC4, ASPM, ASTN1, ATAD2B, ATAD3B, ATG16L2, ATG4D, ATP11A, ATP11B, ATP13A5, ATP4A, ATP6V1G1, ATP8A1, ATPSCKMT, ATXN2, ATXN7L2, AUTS2, AVIL, AXIN1, AXIN2, B3GALT1, B3GALT4, BAG6, BAHCC1, BAIAP2L2, BAZ2B, BBOF1, BBS1, BCAM, BCL2L15, BEAN1, BEND2, BEND3, BIN1, BMP15, BNC2, BPIFA3, BPIFB3, BPIFB4, BPTF, BRD2, BRI3, BSN, C10orf71, C11orf21, C17orf78, C19orf38, C1orf35, C20orf173, C21orf91, C2CD3, C2CD5, C2orf72, C4B_2, C6orf15, C6orf163, C8orf58, C9orf50, CABIN1, CABS1, CABYR, CACNA1I, CACNA2D3, CALCOCO2, CALD1, CALHM5, CALML3, CALML6, CALU, CAPN3, CAPSL, CAPZA3, CAPZB, CARD11, CASR, CBX6, CC2D2A, CCAR2, CCDC102A, CCDC122, CCDC13, CCDC141, CCDC158, CCDC174, CCDC39, CCDC40, CCDC57, CCDC63, CCDC80, CCDC87, CCDC9, CCDC91, CCL4L2, CCNH, CCNJ, CCNL2, CCP110, CD14, CD163L1, CD22, CD36, CD40LG, CD5, CDC42EP1, CDH10, CDH11, CDHR5, CDK11B, CDKN1A, CDKN1C, CEACAM1, CEACAM18, CEACAM5, CELA3B, CELSR2, CENPL, CENPT, CEP104, CEP128, CEP295, CERT1, CES1, CES5A, CFAP221, CFAP251, CFAP47, CFAP74, CFAP97, CFB, CHD1, CHD1L, CHD5, CHIT1, CHPF, CILP2, CIROZ, CKAP2L, CLCA2, CLCA4, CLEC19A, CLMN, CLOCK, CLPX, CLSTN1, CLTC, CLTCL1, CMKLR1, CMTM4, CMTR2, CNDP1, CNKSR3, CNNM1, CNTN1, CNTN6, CNTNAP1, CNTNAP2, CNTNAP5, COA6, COL12A1, COL17A1, COL22A1, COL27A1, COL4A5, COL5A2, COL6A1, COL6A3, COL9A3, COMTD1, COPS6, CPLANE1, CPPED1, CPT1A, CRACDL, CREB3L1, CREB3L3, CROCC, CRTC3, CRYBA4, CSAG3, CSE1L, CSGALNACT1, CSH2, CSMD2, CSNK1A1L, CSNK2A3, CST5, CST9, CSTF3, CTBS, CTDP1, CTDSP2, CTSA, CUBN, CUL7, CUX1, CWF19L1, CXCL16, CYBB, CYP11B2, CYP21A2, CYP26C1, CYP2A6, CYP2A7, CYP2C18, CYP2C9, CYP2F1, CYP2W1, CYP4F3, DAB2, DACT2, DAGLA, DAZAP1, DBF4, DCAF12, DCAF8L2, DCDC1, DCTN1, DCTN4, DDI1, DDI2, DDR2, DDX27, DDX43, DDX54, DDX55, DDX60L, DEAF1, DENND3, DENND4B, DGAT2, DGAT2L6, DGKI, DIDO1, DIS3, DKK1, DLG5, DMRT2, DMRT3, DMXL2, DNAAF11, DNAH11, DNAH14, DNAH6, DNAH8, DNAJB12, DNAJC11, DNAJC3, DNASE2, DNHD1, DNMT3B, DOCK1, DOCK10, DOCK2, DOCK6, DOCK7, DOHH, DOK7, DOP1A, DOP1B, DPT, DPYS, DSC1, DSC3, DSCAM, DSCAML1, DSG1, DTX3, DUSP2, DVL1, DYNC1LI2, DYNC2H1, ECD, ECEL1, ECHS1, EEF1B2, EFR3A, EFR3B, EGF, EGFR, EHD4, EIF4G2, ELF1, ELOVL4, EMC8, EML2, EML3, EML4, ENPP2, ENPP5, ENTPD4, EP400, EPB41L2, EPB41L3, EPB41L5, EPHA1, EPHA10, EPHA2, EPHX1, ERAP1, ERICH6, ESR1, ESRP2, ETFB, ETV6, EVC2, EXD1, EXOC3L1, EXPH5, EYS, F13A1, FAHD2A, FAM107B, FAM110A, FAM161A, FAM171A1, FAM47A, FANCI, FANCL, FAT1, FAT3, FAT4, FBXO28, FCRL1, FCRL2, FCRLA, FDXR, FER1L5, FETUB, FGD5, FGL1, FHDC1, FHOD1, FIBIN, FIG4, FIGNL2, FILIP1L, FKBP5, FLG2, FMNL1, FMO5, FN1, FNDC4, FNIP1, FOLR3, FREM1, FRK, FRMPD2, FRRS1, FSIP2, FSTL5, FTSJ3, FUT6, FUT9, FYN, G6PC1, GAB3, GALNT6, GANAB, GAPDHS, GAS2L3, GASK1B, GATA1, GATAD2A, GCN1, GDPD1, GEMIN4, GFRA1, GFRA2, GGA3, GGACT, GH1, GHRHR, GLP1R, GLS, GLT6D1, GNAO1, GP2, GP6, GPAM, GPLD1, GPR20, GPR35, GPR45, GPR6, GPRASP3, GPRIN1, GRIK1, GRIN2A, GRIP1, GRM7, GSPT1, GSTM5, GTF2E1, GUCD1, GYPB, GZMA, GZMK, GZMM, H1-6, H2BC1, HACL1, HBA1, HCN4, HDAC1, HDC, HECTD3, HECTD4, HECW1, HELZ2, HENMT1, HERC2, HERC5, HFM1, HHAT, HIGD1C, HIP1, HIP1R, HIVEP3, HLA-B, HLA-C, HLA-DOB, HLA-DQB1, HLA-DRB1, HMCN2, HNRNPA0, HNRNPUL2, HOXA5, HOXD9, HS6ST3, HSD11B1L, HTR3A, HTT, HUNK, HYDIN, IFT172, IFT56, IFT81, IGF2R, IGFBPL1, IGFL4, IGSF5, IKBKB, IL11, IL12RB2, IL15RA, IL17A, IL17RC, IL17RD, IL18R1, IL1R2, IL27RA, IL2RB, IL36A, IL36B, ILDR2, ILK, INO80D, INPP4B, IPO9, IQGAP1, IQGAP3, IRAK2, IRF3, IRS1, IRX1, ISG20, ISM2, ITGAX, ITGB1, ITGB4, ITPKB, ITPR3, ITPRID1, ITPRID2, ITPRIPL1, IVNS1ABP, IZUMO4, JAKMIP1, JAKMIP3, JHY, JPH2, KALRN, KANSL1L, KASH5, KAT6A, KCNC1, KCNJ12, KCNJ15, KCNJ18, KCNJ2, KCNJ5, KCNN3, KCNRG, KCNS2, KCNT2, KDM6A, KHDRBS1, KIAA0319, KIAA0319L, KIAA0825, KIAA1549, KIAA1755, KIF16B, KIF1B, KIF20A, KIF23, KIF26B, KIF2C, KIF4B, KIF5A, KIF5C, KIF6, KIFC1, KIFC2, KIR2DL1, KIR3DL2, KLB, KLF8, KLHL14, KLHL17, KLKB1, KMT2A, KMT2C, KMT2D, KNG1, KNTC1, KRT17, KRT25, KRT28, KRT3, KRT34, KRT4, KRTAP1-4, KRTAP10-2, KRTAP10-6, KRTAP10-7, KRTAP10-9, KRTAP13-2, KRTAP20-2, KRTAP5-8, KSR2, L1CAM, L3MBTL3, LAGE3, LAMA2, LAMA5, LAMB2, LAPTM5, LDB2, LDHD, LEF1, LENG8, LGALS12, LGR5, LILRA4, LILRB2, LIMCH1, LIPT2, LIX1, LMO7, LMTK2, LNX1, LPO, LPXN, LRBA, LRGUK, LRIT2, LRP1B, LRP3, LRP4, LRP5, LRRC49, LRRC55, LRRC56, LRTM3, LSP1, LTBP1, LY6G5B, LY75-CD302, MACF1, MAD2L1, MAEA, MAG, MAGI2, MAN1C1, MAN2C1, MAP1A, MAP2, MAP2K1, MAP2K7, MAP3K19, MAP3K5, MAP4K4, MAP4K5, MAPK10, MAPKBP1, MASP2, MAST2, MATN2, MAU2, MC1R, MCCC1, MDC1, ME2, MEF2B, MEGF10, MEGF6, MEGF8, METTL1, METTL8, MFAP3, MFSD6, MIA3, MIGA2, MINAR1, MINDY4, MLC1, MMRN2, MN1, MOCOS, MOCS3, MON2, MPP1, MPP2, MRC2, MRGPRE, MRGPRX1, MRO, MROH1, MRPL24, MRPS30, MRTFB, MSH2, MSH4, MSRB3, MTCL3, MTM1, MTTP, MUC16, MUC17, MUC22, MUC3A, MUC4, MUC5AC, MUC6, MYBBP1A, MYBPC2, MYH1, MYO1C, MYO3B, MYO5B, MYO7B, MYO9B, MYOF, MYRF, NAB1, NACC2, NBN, NCAPD3, NCAPH2, NCS1, NDOR1, NDRG1, NDUFB7, NEB, NEDD4, NEK3, NELL1, NEO1, NEURL1, NEURL4, NGRN, NHLRC1, NHS, NIBAN1, NID1, NKTR, NLRP1, NLRP4, NME8, NMS, NMUR2, NNT, NOL9, NOP14, NOSIP, NOTCH1, NOTCH2, NOTCH3, NOTCH4, NOX4, NPAT, NPY2R, NPY4R, NR3C2, NRG1, NSUN2, NSUN5, NTM, NUP188, NUP42, NUP98, NWD2, OBSCN, OCA2, ODAD3, ODAD4, OFD1, OLFML1, OLIG2, OPA1, OR10A6, OR10H1, OR10H2, OR10R2, OR1E1, OR2A2, OR2AG2, OR2D3, OR2M5, OR2T12, OR2T29, OR2T4, OR2T5, OR4F6, OR4L1, OR4N2, OR51B2, OR51L1, OR52E2, OR5B2, OR5B21, OR5J2, OR6N2, OR7D2, OR7G2, OR8B12, OSBPL9, OTOA, OTOG, OTOGL, OTUD6A, OTUD7A, PABPC3, PACRG, PACRGL, PAGE2B, PALB2, PALM2AKAP2, PAPOLA, PARD3B, PATE4, PATJ, PAX1, PCDH11X, PCDH15, PCDH18, PCDH9, PCDHA11, PCDHA5, PCDHA6, PCDHAC2, PCDHB10, PCDHB11, PCDHB12, PCDHB15, PCDHB7, PCDHB8, PCDHB9, PCDHGA3, PCDHGA5, PCDHGB4, PCLO, PCNT, PCNX1, PCNX4, PCSK5, PCTP, PDE11A, PDE2A, PDE6B, PDGFC, PDK1, PDLIM2, PEX39, PFKL, PFKM, PGLYRP3, PHC3, PHETA1, PHF14, PHF20L1, PHGDH, PHYHD1, PIBF1, PICK1, PIEZO1, PIGG, PIK3C3, PIK3CD, PIP5K1C, PKD1L1, PKHD1, PKN1, PKP2, PLA2G15, PLA2G2F, PLA2G4D, PLA2G7, PLAAT5, PLCB1, PLCB2, PLCD1, PLEC, PLEKHG3, PLPP3, PLPP5, PLPP7, PLXNA1, PLXNA3, PNKP, PNLDC1, PNMA8B, PNPLA7, POLE, POLR1A, PON1, PON3, POU6F1, PPARD, PPM1F, PPP1R10, PPP1R15B, PPP6R2, PRAG1, PRB1, PRB3, PRDM14, PRDM15, PRDM9, PRKAR2A, PRKCB, PRKDC, PRMT1, PROCA1, PRPF19, PRR3, PRRC1, PRSS57, PRUNE2, PSAPL1, PSG5, PSG8, PSMC2, PSMD9, PSPN, PTCD3, PTCHD3, PTGFR, PTGIR, PTGS2, PTPN12, PTPN18, PTPN23, PTPRC, PTPRQ, PTPRR, PUS7, PUSL1, PWWP2A, PXDN, PZP, QTMAN, R3HCC1, RAB11FIP1, RAB11FIP4, RAB35, RAD54B, RANBP17, RAP2C, RASA3, RASAL2, RASSF8, RBM26, RBMXL3, RC3H2, REEP6, REG3G, RELN, RELT, RENBP, REP15, RGL2, RGPD8, RHBDF1, RHOBTB3, RIF1, RIMBP2, RIMS1, RIOK1, RIOX1, RIPK3, RIPK4, RIPOR2, RMC1, RNF113B, RNF146, RNF157, RNF213, RNF25, RNFT2, ROBO2, ROBO4, ROR2, ROS1, RPAIN, RPLP0, RPS6KA4, RREB1, RRP1, RSPH4A, RTKN2, RTL3, RTP5, RUBCN, RUSC2, RYR2, RYR3, SACK1C, SACS, SAG, SALL2, SALL3, SAMD3, SAMD9L, SAPCD2, SARAF, SASH3, SAXO5, SBK1, SBSN, SCAF4, SCAPER, SCFD2, SCGB1D2, SCGB3A1, SCN11A, SCN4A, SCN8A, SCRN3, SCUBE1, SDHA, SDK2, SEC14L5, SEC14L6, SEC16A, SEC61G, SECISBP2, SELE, SELENON, SEMA3E, SERPINA3, SERPINA4, SERPINH1, SETD4, SETX, SFMBT2, SFXN2, SGSM3, SH3BGR, SHKBP1, SHPRH, SHROOM3, SIDT1, SIGLEC1, SIPA1L1, SKIC2, SLC12A1, SLC12A3, SLC12A6, SLC14A1, SLC16A12, SLC16A13, SLC16A14, SLC16A3, SLC16A5, SLC1A1, SLC22A1, SLC22A16, SLC24A2, SLC24A3, SLC25A34, SLC26A1, SLC26A5, SLC26A9, SLC27A1, SLC27A6, SLC29A2, SLC2A1, SLC30A8, SLC32A1, SLC33A1, SLC35A4, SLC35E1, SLC37A3, SLC4A1, SLC5A7, SLFN14, SLITRK1, SLITRK5, SLTM, SMARCA2, SMARCA4, SMARCA5, SMC3, SMC4, SMG8, SMPD3, SMR3B, SMYD2, SMYD5, SNPH, SNRNP200, SNX1, SNX18, SNX21, SORL1, SOWAHB, SOX2, SP4, SP7, SPATA25, SPATA31F1, SPATA31H1, SPEG, SPEM2, SPHKAP, SPIN1, SPINK5, SPMAP2, SPRTN, SPTA1, SPTBN5, SRD5A2, SRM, SRRM2, SRRM4, SSRP1, ST3GAL3, ST7, STAB1, STARD9, STEAP2, STK11IP, STK17A, STK4, STRA6, STXBP2, STXBP4, SUCO, SULT2B1, SURF2, SV2B, SYCP1, SYN3, SYNE1, SYNGAP1, SYNPO, SYNPO2L, SYT17, SYT3, SYT9, SYTL1, SYTL3, SZT2, TAAR6, TAB1, TAF2, TAOK2, TATDN2, TAX1BP1, TBC1D17, TBC1D2B, TBC1D31, TBCE, TBKBP1, TBX18, TBX20, TCERG1, TCN2, TCTN2, TDRD6, TEAD1, TECPR1, TECR, TEDC1, TEKT4, TEKTL1, TELO2, TEP1, TES, TET2, TEX47, TEX55, TFAP2B, TFAP2D, TFCP2, TFEB, TGFBR2, TGIF1, THOC3, THSD7A, TIGD5, TJP1, TJP2, TLK2, TLR6, TM6SF1, TMEFF2, TMEM128, TMEM131, TMEM131L, TMEM132B, TMEM132D, TMEM156, TMEM177, TMEM198, TMEM223, TMEM255B, TMEM31, TMEM40, TMEM45B, TMEM87A, TMPRSS3, TMPRSS4, TMPRSS7, TNRC18, TNS4, TNXB, TOGARAM2, TP53, TP53BP1, TP53I11, TPD52L3, TRAK2, TRANK1, TRAPPC12, TRARG1, TRERF1, TREX2, TRIM49, TRIM66, TRIML1, TRIOBP, TRIP12, TRMT44, TRMU, TRPS1, TRPV1, TSC2, TSPAN11, TTC7A, TTK, TTN, TUBA3D, TUBE1, TUBGCP6, TYW1B, UBA7, UBAC1, UBE2A, UBL3, UBOX5, UBR4, UBXN1, UGT2B10, UGT2B15, UGT2B4, UGT3A2, ULBP1, UMOD, UNC13C, UNC5D, UPB1, USE1, USH2A, USP13, USP24, USP26, USP35, USP36, USP49, USP9X, UST, VAMP1, VCAN, VCPKMT, VEPH1, VILL, VIP, VIPAS39, VIRMA, VIT, VPS13B, VPS13C, VPS18, VSX1, VSX2, WASHC4, WDR27, WDR49, WDR59, WDR62, WFS1, WNK3, WWC3, XDH, XIRP2, XPR1, XXYLT1, YARS1, YIPF4, ZAN, ZBED4, ZBTB47, ZBTB7A, ZC3H12D, ZC3H3, ZC3H4, ZCCHC4, ZDBF2, ZDHHC18, ZEB2, ZFAND4, ZFC3H1, ZFHX3, ZFPL1, ZFYVE26, ZFYVE28, ZFYVE9, ZIK1, ZMYM4, ZMYM5, ZNF106, ZNF114, ZNF189, ZNF223, ZNF257, ZNF28, ZNF329, ZNF343, ZNF345, ZNF408, ZNF419, ZNF433, ZNF438, ZNF486, ZNF497, ZNF516, ZNF551, ZNF573, ZNF595, ZNF611, ZNF624, ZNF646, ZNF668, ZNF692, ZNF697, ZNF70, ZNF718, ZNF761, ZNF772, ZNF773, ZNF776, ZNF780B, ZNF800, ZNF83, ZNF85, ZSCAN20, ZSWIM8, ZSWIM9
Column: 13073_2019_654_MOESM2_ESM.xlsx-SNUC1_tsv-gene_name

Paper: PMC6599263 (part 12 of 14)
